Gene lists read by software from the paper's tables and supplementary files (Rummagene). Names were converted to human gene symbols, whatever the organism studied; row order is not kept.

Genes (8): C7 C2 C3 C9 C5 C12orf57 C6 C4A
Column: pntd.0013456.s012.xlsx-M_3SD_kDNA-Unnamed_1

Paper: PMC12923138
